Paper: PMC6559315
Source: Rummagene, which extracts columns of genes from supplementary tables. Genes are given as human symbols even where the study used another organism, and not in the table's order.

Column: ijmm-44-01-0067.nxml--Target_gene
Caption: USA. GAPDH was used as an internal control. The qPCR primers are listed in **Table I**  Reverse transcription-quantitative polymerase chain reaction primers usedLPA1LPA2LPA3LPA4LPA5LPA6Notch1GAPDH
Genes (6): GAPDH, LPAR1, LPAR3, LPAR2, LPAR5, LPAR4
